Paper: PMC5549916
Gene lists read by software from the paper's tables and supplementary files (Rummagene). Names were converted to human gene symbols, whatever the organism studied; row order is not kept.

Column: pone.0182666.s001.xlsx-S1Tab_StandardInformation-Unnamed_4
Caption: level status (up- or down-regulated) and functions of miRNAs and mRNAs in breast cancer (**S1A Table**)  Data underlying this study.Table A. List of Breast cancer-associated microRNA-mRNA interactions. Table B. List of miRNA-mRNA interactions that are associated with breast cancer subtypes (NCBI GEO data).(XLSX)  Click here for additional data file
Genes (115): ABCG2, ADIPOR1, ARID3B, ATP1B1, AXL, BAX, BCL2, BIRC5, BMI1, BMPR1B, BRCA2, C1QTNF6, CAPRIN1, CCND1, CCND2, CCNJ, CD44, CDH1, CDK6, CEBPB, COL4A2, CSNK2A2, DICER1, DNAJB6, E2F1, E2F3, ELAVL1, ENPEP, EPO, EPOR, ERBB2, ERBB3, ESR1, ESRRA, FHOD1, FN1, FOXO1, FOXO3, GJA1, HIF1A, HMGA1, HMGA2, HMGB3, HOXA10, HOXB3, HOXD10, HOXD4, HRAS, IGF1R, IGFBP2, IQGAP1, ITGB1, ITGB3, KEAP1, KMT5A, KRAS, LASP1, LIN28A, MAP3K2, MCL1, MEGF9, MERTK, MET, MTDH, MTF1, MYC, NCOA3, NECTIN1, NET1, NMI, NOTCH1, PDCD4, PEBP1, PIK3R2, PITPNC1, PLAU, POU5F1, PPM1F, PRDX6, PTEN, PTGS2, PTK2, RB1, RHOA, ROCK1, RTKN, RYR3, SATB1, SDC1, SERPINB5, SETDB1, SLC7A11, SNAI1, SNAI2, SOCS1, SOX4, SPARC, STARD10, STARD13, STAT3, STMN1, TGFB1, TGFBR2, TIMP3, TNC, TP53INP1, TPM1, TRPS1, UBE2I, VEGFA, WASF3, ZBTB10, ZEB1, ZEB2, ZFP36

Column: pone.0182666.s001.xlsx-S1Tab_miR-mR_GSE19783GSE58215-Unnamed_2
Genes (7): BCL2, BIRC5, EPO, ESR1, IGF1R, MET, SDC1
